Paper: PMC3901407 (part 2 of 5)
Gene lists read by software from the paper's tables and supplementary files (Rummagene). Names were converted to human gene symbols, whatever the organism studied; row order is not kept.

Column: NIHMS539026-supplement-2.xls-ramos_4-HNE-symbol
Caption: 550 of which were quantified for all the three LDEs (Supplementary Fig. 1 and **Supplementary Table 1**)
Genes (1483): DNAH5, NUDCD1, PLAC8L1, PDIA4, CCT8, MYT1L, TXN2, ERBB2, JAG2, RNF26, RCC2, HDHD5, VARS1, WRNIP1, UBR7, LOXL2, ANAPC11, FCGBP, KLHL5, LDHB, SLC45A3, TSEN15, PLXND1, XPO1, ACAA1, TSR2, NUDC, ACSL3, OBSL1, HGH1, ME2, SNX8, MT-CO2, POLR2A, PAPLN, YWHAB, ADAMTS20, TUBA1A, SEMA6B, UBR5, RPS15A, TTN, RARS1, ASIC5, NELL2, ENO2, AHCY, PRKAR2B, TMPRSS6, CKAP2L, AMN1, IPO5, PTGFR, TMCO4, AEBP1, RPL37, PGK1, PSMD9, MICOS13, DSTN, DAPP1, DDX17, FN3KRP, NXPE3, RAN, CD163, SLC1A6, ACAP2, RARB, LRPPRC, STARD8, PSMC4, MTHFD2, RPS14, SAMD9L, TMEM120A, NARF, COA7, ARF1, CCDC25, MIF4GD, PPM1G, MAP2K5, RPS8, PPP2R1A, MGA, ST6GALNAC6, TARBP1, EDA, FNBP1, H3-3B, STRIP1, MAP2K1, DDIAS, PIN1, MRPL14, PAFAH1B3, KDR, MARCHF1, EIF4G1, PSMB8, EEF2, THUMPD1, PQBP1, CHEK2, PTPN7, DCAF6, TRMT11, SAAL1, CHMP5, NUP133, CSMD3, TXNDC17, JAG1, DCUN1D1, ADRA1B, KLK14, ZDHHC21, LTA4H, SNRPB, ABHD17C, RRM2B, CDH18, ENTPD5, ARCN1, PTPRS, PNPO, TAS1R1, TRPM8, GALK2, SCLY, TSC2, STRAP, CHD2, SCYL3, GCN1, SH3RF1, CDCA4, RGMB, NCAPG, SPCS2, NCR2, TRAPPC4, SPRED3, MUC6, ETFB, LRRTM2, HSPA9, FBN1, DYNC1LI1, CRLF3, ARHGEF6, TRMT10C, GLP1R, SLC22A25, IRF2BP1, LRP1, PUDP, SLITRK2, NR2E1, SLC17A1, PRPS2, DNAH14, CELSR1, TXLNG, PSMA7, OTOG, RHOBTB1, TRIP6, NUDCD2, WIF1, CILP, RPS28, DNAI2, CD163L1, RPS4X, ATP10D, TIFA, BCAT1, SMNDC1, HNRNPK, TACC3, PPA2, THOC3, STAT4, GLTP, SLC38A2, OR2T6, MKNK2, LRRK1, TMOD3, HMCN1, LRP2, SMYD4, SCUBE1, EHMT2, MUC2, OXCT1, GMPS, GAPDH, COPG1, SLC39A4, TRIM47, U2AF1, TIMP1, PRDX3, LRCH1, CCKBR, R3HDML, NAA10, LAMA5, MAD2L1, ETS1, ISCA2, RPS6KA3, MAP1B, RAVER1, FBN3, TTC31, ERC1, ADORA2A, RNF17, CBLL1, G6PD, COMT, PEX6, BRAT1, LAMTOR5, TUBA8, NHLRC2, VWF, LAMA1, GMPPA, SENP2, TXN, ADCY1, ADAMTS7, NLRP4, IGF2BP1, COTL1, TLR5, ZWINT, PSMA1, ADO, CASP9, ACTB, ACTR3B, RHOA, MAGEE2, RTTN, ELP2, FOXC1, PKD1L3, FHOD1, NTMT1, RPP25L, PNO1, PABPC1, RPL23, OR2H1, RANBP17, ARHGAP4, CDKN3, GAMT, TAF6, SERINC1, CERS4, MEPCE, LDHA, ALDOA, AP3M2, SLC22A10, RBM12, LDB3, FADD, HIF3A, TUBB, GGA2, TRAPPC5, PEAK1, PTBP1, IL1R2, KCNK15, ZBTB38, ITGAM, NEDD4, C9orf78, CENPH, DNAJA1, OR10K1, PSMD2, SMAP2, LIG3, TOGARAM1, IL16, STAB2, GET4, MOCOS, CENPM, ANKRD20A1, LRRC42, PBX4, DUT, MYRF, TARDBP, UBE2L6, POLE4, SNRPE, WDR4, TRAPPC2L, UNC5C, DUSP2, KLHDC1, STAB1, ZNF248, IKZF1, CRKL, ARK2N, URB2, FBXL4, TSR1, RTCA, RPL3L, F13B, AGAP1, DNM2, MBD2, CADM4, DLL3, STAP1, ACLY, PDCD2L, WDR20, RTRAF, VPS13B, DDA1, LYPLAL1, SLC22A3, RANBP1, PTCH1, ACADM, IL17RB, PGM2, PI4KA, LYPD4, ALDH3B2, MATN3, ITGB7, CLPB, NIPBL, EXOSC1, DYNC2I1, GRAP, FBXO47, LAP3, DGCR8, RNF141, TBC1D15, LRP1B, POLD2, UBA6, EIF3D, SEMA3A, EDC3, RCSD1, SLC38A1, AVP, HEATR3, TSLIG3B, SV2C, ALAD, CDK5, DNAJC2, TBC1D4, CARS1, KRTAP4-3, HSP90AB1, CCDC27, NAA15, GNAI2, SNED1, GTSF1, KPNA1, HEMK1, EIF3B, RNASEH2C, DAW1, PAFAH2, E2F2, TMEM185B, PLIN3, PIKFYVE, VASP, KCNAB2, PBK, GSTO1, TENM4, PRR14, UBE2L3, RPRML, TTLL12, NASP, SVEP1, MSTO1, TRIM45, AURKA, SRI, KRT83, FBH1, OLFML1, LRRC58, BIN3, YWHAH, SP5, LIAS, GATD3, ADSL, RAB14, RPL27A, EIF4A2, DCTN2, DCXR, DNAAF19, MRM2, VWCE, ACAT2, NID2, MEGF8, LAGE3, ITGB1BP1, GLS, PSMG1, JAM2, LARS1, PLA2G4F, GP2, NMD3, TCP1, P4HB, TTF2, DIAPH1, ELAC2, EIF4E, OPRM1, CAPNS1, UBE2S, LRRC23, ADAMTS18, SEPTIN7, SERPINB1, INTS14, RNF19A, XPO5, PSMD7, NCK1, PDIA6, MAPDA, EGFLAM, HHAT, PPP5C, RASGRP3, ELL, SNU13, TESMIN, RASA2, FCRL1, HAVCR1, CCT5, IL4R, TRAP1, ADGRF4, PRSS36, CXCL12, MID1, EZR, DDX18, RSPO3, YWHAG, ACADS, MCMBP, KDM8, CORIN, PDS5A, PLXNA2, PITHD1, GTF2I, PCBP2, PCK2, KCNC2, TK1, TUBB3, SDR16C5, EHMT1, GMPPB, DRP2, PGAM1, PRDX6, KIAA0825, DDX19B, H2BC15, NSUN2, GRID1, LYRM7, RPS2, ZNF429, SCARF2, KCTD16, PNMA5, CCT3, NRXN2, CPOX, TBC1D14, BET1L, GJB3, IPO7, USP5, TRIOBP, CLIC4, TUBB2B, RPL18A, RCHY1, PSMB2, CYRIB, ATP5PO, CAD, TSN, SMC2, SP1, HSDL2, NRSN2, SCUBE2, MLLT6, OSBPL11, ARMC6, RRM2, ICA1L, SYNE3, HTRA3, ACTR3, SACS, OR52E2, TMEM94, NONO, SCAPER, SHOC2, ATP13A4, SORL1, ADAMTS14, ZNRF3, TXNDC5, ADGRG3, NDUFV2, PAPSS1, SLC38A12, MC2R, GMFG, RNF4, DNMT1, LIMS1, ARHGAP5, THSD7B, WFDC3, BLTP2, PKD1, NCAPH, PSMC6, NT5DC1, CD74, GPR15, PHF7, CCDC74A, NYX, CORO1C, ANO5, ABTB1, BACH2, ZC3HC1, CD84, MAP2K6, STXBP6, ZRANB3, VPS13C, GALNT16, RASGRP1, IAH1, RIF1, CORO2B, MGMT, CLDN16, TBC1D13, PGM3, ZNF597, HAPLN3, HIPK3, NIP7, FAM3C, DNPEP, TBC1D1, SDHD, DECR1, MTMR12, MAPK9, RAD9A, CTPS1, TMEM64, PRICKLE1, ZBTB6, MEP1B, SAGE1, PPIP5K2, CCT4, RASSF2, SNX6, PSMF1, UBA3, SPRY1, PEAR1, ZP2, DCK, OR10G7, ECHS1, IARS1, METTL25B, PPIA, DIS3, BABAM1, PLAA, DESI1, OR5AU1, SSB, ARHGAP45, ABHD5, UBA1, CHD1L, EIF5A, MAPKBP1, HARS1, ERBB4, LARP1, NFKB1, KIF1A, PLXNB2, ABCC1, DDX11, EML4, KANK2, CD276, ANKRD50, SAFB2, CACNG3, SYNE2, AHCYL1, H3C14, ADK, PLEKHA2, BLM, LTBP2, RELN, EFEMP2, GSPT1, PKM, COIL, CFAP70, WDR7, USP53, ESD, LCP1, MLH1, AIP, ARHGEF39, SASH3, MAT2A, HERC2, DMXL1, CSE1L, ABCF3, MTRF1, MAD2L1BP, STAT1, PLEK, TP63, TBC1D23, TUBA4A, MCTS1, SMOX, MON1B, NUBP2, STK39, GSDME, GLRX5, CASP3, PPP2R3A, STK10, MIF, RTN4, JADE3, ACACB, PLAT, PRKDC, TPRKB, SPNS3, MCM3, WNT5A, DCP1A, CHFR, SCGB2A1, PFKM, LYPLA2, PRPS1, MAT2B, RICTOR, HNRNPL, EIF4ENIF1, RELT, STIP1, DEPTOR, SCN2A, SNRNP70, ALG13, CIAO3, GCDH, VBP1, CD93, METAP1, JMJD1C, CD44, CDCA5, MRPS5, SLC26A9, MMS19, PRDX5, ACBD6, PPP1R2, CCT7, ZC3H12C, TSPAN1, GLRX, OR8U3, STK3, TWF2, RNF114, RPL4, PPP2R5D, JAKMIP3, ADD1, IPO4, PRRC2B, DFFA, DDX20, IGFBP2, PNPLA3, CHRM5, PPP6R1, KRT31, CTBP1, COMMD5, ACTMAP, TECTA, ATRIP, PFKFB2, HNRNPU, CHEK1, PPA1, POLR2G, PPM1B, MTA2, NOTCH2, IRF4, PIK3C2G, DDX5, TUBA1C, NUDT8, ADAD2, CAMK1D, SEC16A, PTK2B, SGTA, ARAP3, CD96, ENKUR, TRIM28, GRSF1, AARSD1, CRISP2, MT-ND5, CARMIL1, MATN2, LIMK2, TIGAR, CHAC2, PAICS, CHKA, TLR2, CHRAC1, PCID2, DCAF13, KAT8, CDK2, PRDX1, GPR155, CSTF2, DAZAP1, HYAL2, MTF2, KMT2C, NXF1, ANK3, SLC35B3, RPS5, CD2BP2, LRP4, C10orf88, TOMM40, TUFM, ACTL6A, DNM1L, WDSUB1, WAC, IDE, THADA, AQP6, SELENOS, UBE2J1, RAP1GDS1, ILRUN, SIAE, HAT1, FBLN1, TMEM86A, PLA2G4B, RNASEH2B, COPS2, HUWE1, NIT1, OR7D4, TRMT112, GIPC3, MYO1G, CRYZ, NOTCH1, CDKL1, THOC6, FASN, PAFAH1B2, EPRS1, MSH2, FBN2, OLA1, AFP, TIGD6, ABCG1, MAP2K4, NIT2, UCHL1, MT1HL1, CNN2, LARS2, CD320, ATG3, KLK4, IGSF9B, KRT25, MAP2K7, PSMA4, LANCL2, OGT, BLMH, TRNT1, PFKL, CIAO2A, STK24, CASR, CNTNAP2, RORC, CRTC2, JCHAIN, HNRNPH2, NUMA1, TMPO, ADAM23, PITPNB, TNFRSF1B, ZC3HAV1, OSGEP, ARL2BP, DIAPH3, CAPN12, RFC3, RPAIN, VIPR2, ABCC4, GDPD5, CYP51A1, HTR7, PPP6C, REN, WAPL, CCM2, USH2A, OTOGL, HNRNPH1, PCNA, UBA5, PLOD1, PTPN3, LRP12, EEF1B2, ALDH18A1, NR0B1, PRKAA1, FRMPD3, IRAG1, TIPRL, MT4, FBXO30, RIPK4, GIPR, HNRNPF, WARS1, PALB2, RFTN1, PRDX4, EIF4A1, TSHR, PHF12, ZMYM2, EML5, SLC8A3, BUB1B, NT5C3A, UQCRC1, WDR77, TMEM98, SMG9, ARL3, ITPRID1, GSDMD, ABCE1, PAQR7, ZXDC, ILKAP, SLC25A37, CASP1, BAZ2B, NKTR, ABRACL, RNF19B, NUDT4, TOR1B, LAMB2, CSK, PLCXD1, RPL34, CRISP3, SMARCB1, KLK10, GCAT, ANKRD40, FLAD1, HSPD1, F2RL3, TCOF1, CIAO2B, ESYT1, LSM7, PGLS, VLDLR, RNF213, PABPN1, ACBD3, ACAN, NCKAP1L, VDAC2, FHL3, PPM1A, PTCD2, ALDH5A1, PFKP, FAM111B, PEF1, KHDRBS1, MEGF10, HTR1E, SRSF5, NCAPD2, GSDMA, RPS3, PCMT1, ADAM15, DDAH2, RRM1, VIPR1, BUB3, RPL24, CHDH, LRP3, WDR36, LTBP4, JARID2, OR10AD1, DHX33, HSPA4, SLC12A2, ID1, NUP50, WDR90, SNRPA1, ADCY5, FANCM, NOSIP, POTEE, TBC1D5, NEU4, ATP5F1A, SERPINB9, STK32C, EEF1G, KPNB1, DXO, PKDREJ, DCTN4, POLR2I, PAN3, ZNHIT2, FTCD, ITSN2, SF3A1, RHOT2, CD79A, KRT81, RAC3, MAP4, RPS12, ASNS, TKT, COG3, RPS6KC1, FRY, SOHLH2, TAF1C, TUSC3, RGS12, RGMA, GPS2, HPRT1, DRG2, PMS2, PPAT, AP1G1, MMAB, DCTPP1, CSNK1G3, SCPEP1, FN1, MED25, PDGFRL, ING4, MVD, OR8D4, BTF3, ASMTL, HSD17B10, TRIM67, PALM2AKAP2, GSTZ1, KIFC2, TPBG, TINAGL1, RXFP1, PSME3, MED16, PARK7, ACAT1, DENND4A, LRBA, NGLY1, ARHGEF15, IL37, TTC1, GDF9, ABCA3, MEGF6, ZNF277, EIF6, ARPC1B, PIF1, SMAD2, BAG1, GALE, CR1, LINS1, BZW1, NLRP14, ARMC2, MRPS11, SRGAP1, FZD6, TBCB, COMP, TPRA1, NNMT, ATL1, NUP160, INSIG1, ARAF, THRA, PTPN11, PCLAF, DDX6, TDRD6, PHF5A, RP1, SCN10A, OR51S1, PPP1CA, TPI1, RGCC, SKP2, QKI, FRZB, FLYWCH2, PDIA3, ERO1A, PLEKHG5, GOLGA2, AHSA1, CEP192, MTHFD1L, EIF2B2, FLCN, TUBB1, CPNE3, ABCC9, TRPC1, GREM2, MTAP, OR2AJ1, TUBB6, HEXB, YWHAZ, DUSP12, SPINT1, TAAR5, TG, CHRNA9, EIF5B, U2AF2, SFXN2, OVOL1, AGL, HSPA14, GRHPR, BLCAP, RPUSD2, BTRC, UBE2B, ARF5, ABCC5, RYR2, UNC79, C8G, TRAF7, CAT, DIP2B, BIRC6, SLC49A4, IMPDH2, TLR7, MC5R, ZNF609, ARF4, REEP5, UFC1, FBXO39, IFT122, FASTKD2, PTGES3, PCBP1, RNPEP, APC, ASTE1, DPEP2, COG4, RPS16, ZNF646, DOCK9, BKGD, GRB2, CACNA2D1, ZBTB21, ANAPC15, ANP32B, GDI1, RPS23, CSNK2A2, ALDH7A1, EIF3G, ATRNL1, CSRP1, PIAS3, EXOC2, ADRM1, CLNS1A, DNAH9, RASAL1, TBCD, TM4SF5, ADGRE1, FNDC7, ALDH16A1, PSAT1, ITPA, OR5K4, RPA2, KPRP, MED12, KRTAP5-5, RACK1, SRM, P2RX3, ACE, PSMB5, NUTF2, RPS21, CBX3, RPL11, PSME4, NFKBIE, TUBAL3, NCAPG2, PNMT, MCM6, HCN4, SRP9, CPSF3, KRT79, PDCD6IP, APRT, HCFC1, FARSB, NPM3, MRPS18A, ASPSCR1, NALF2, TTYH2, MAST2, RNH1, RUSC2, ANKRD13A, DBNL, CYTIP, APEH, TUBG1, RPS3A, DGLUCY, CFL1, LENG9, TOMM70, DIPK2B, WSB2, ULK1, NELL1, LSM6, HSPBP1, UCHL3, TDP2, HIC1, UHRF1, SDHAF3, COP1, KSR2, POT1, CCT2, PIK3CB, YOD1, PADI2, POLE3, FNDC3A, ELP1, PLEKHF2, CAPZB, EIF2B1, DR1, THEM6, KLHL14, RPS11, ASTN2, EEFSEC, UBE2D2, KIFC1, PPP1R3A, CD40, CEP295, UBAP2, KRTAP5-4, ZNF230, TMEM71, ELOC, ESRRA, HELT, ALDH9A1, ARHGEF19, FAM47B, WDFY4, GALK1, IKZF3, EDA2R, RFC2, CARF, TNFRSF19, BZW2, KPNA2, ZNRF4, ZNRD2, MRPS18C, SQSTM1, TLR3, TYMS, TMEM131L, IRAK1BP1, KRT40, NAV3, RNF43, FCSK, PPP2R1B, N4BP2, USP15, LY6H, CCAR2, CYBB, DCTN3, ACAA2, AIMP2, ATP5F1C, IGF2R, RANGAP1, TENM2, BCL10, VCP, RB1, NFATC2IP, GALNT15, MXRA7, H3-4, DARS1, MOB4, CLDN2, NCBP1, LPP, SEC13, OR14I1, VRK1, UBE4A, RTF2, CH25H, EEF1A1, BPIFA2, ACTN3, SEZ6, LPXN, TRAPPC1, SRSF3, APIP, KRT37, SKP1, MTHFD1, ST3GAL5, SEPTIN9, CNBP, CKMT2, HDAC6, DPYSL2, ARF6, NEURL3, WFDC1, CLTC, MSL1, ILF2, STAT2, CDK5RAP2, AGTR2, PRMT1, AKR1B1, RAC2, PRKRA, YWHAQ, CPSF6, ADAM9, ITGB4, ZZEF1, ANXA7, MAPK1, GLIPR1, TERF2, NHP2, PFAS, GPR161, TOP1, RHBG, TENM1, PKP4, LRP6, ANKZF1, SH3GL1, TRIM21, PRMT5, HSPA8, HSP90AA1, CDK5RAP3, GART, AGRN, KRT4, HK2, BMPR1B, DDX39A, SMARCC2, ASF1B, CCN5, STAT3, PHGDH, FAF2, ADA, DISP2, NPEPPS, LINGO1, RABEPK, TBCE, OSBPL10, ESPN, PPP1R14B, MTSS1, CD6, ACOT11, DAPK1, ASAP1, CAND1, CYFIP1, ZYX, SF3A3, SCNN1G, SETMAR, EDRF1, SMPD1, RPS6, TM2D1, SNTB2, SNX19, HOXD10, GSTP1, HSPH1, SLC2A9, ADGRA1, RNF39, LHFPL1, KRT17, RPLP0, SFTPA2, LPA, CHD4, AMN, PSMC2, BNIP2, AHNAK2, PPFIA2, HDC, CEPT1, DLD, ATIC, MUC5AC, MAPK8, RABIF, QRSL1, CCDC62, TMTC2, UBR3, ZAN, INTS13, MICALL1, LMCD1, TTLL2, TMPRSS11D, CNFN, UGP2

Column: NIHMS539026-supplement-2.xls-ramos_15dPGJ2-symbol
Caption: 550 of which were quantified for all the three LDEs (Supplementary Fig. 1 and **Supplementary Table 1**)
Genes (1342): TSGA13, OR8B3, BMPER, WDR4, SHCBP1L, NEK9, GSTZ1, TRRAP, PAN3, STK3, PIK3C2A, ESCO2, C5, ARRDC5, SIDT2, TACC2, VCPIP1, RPS6KA3, RPS23, PRDX3, COMT, ASNS, PDCD11, PPP6R1, CLPB, IAH1, ABCE1, UBE2L3, VASP, ZC3HAV1, COASY, TRPM2, BACH2, LARP1, CCNG2, CRACDL, UBR5, ARHGEF6, KLHL34, NDUFV2, LSM7, REEP5, NUDCD1, SMAD2, GRSF1, GLRX5, H2BC15, HIPK3, ME2, SYNRG, FRMPD3, SCAPER, QRSL1, PPAT, OR1C1, PFKM, CORIN, USP4, MAD2L1BP, PTAR1, CENPH, FOXRED1, TBCEL, LRP1B, ANAPC7, USP5, CAPN1, GLRA3, UBE2D2, TXN2, FAM3C, OR52I2, ARMC6, CDK5RAP3, HSD17B10, ARMC2, MBD2, CDK5, CACNG7, TRIM5, PPIA, CCM2, SDR39U1, BCAT2, ARK2N, ASMTL, POMP, NIT2, RHOA, NUDT4, CTC1, CHEK2, STK39, IKZF1, CLEC10A, EDC3, PPM1A, ADAMTSL2, MICOS13, GP2, ILRUN, RPS28, DECR1, GALNT16, MRPS18C, POC1B, LRP12, DNAJB2, HNRNPL, CSNK2A2, PRDX4, KAT8, DCXR, TUBB1, ATAD3B, URB2, EHMT1, MMD2, PRKAR2B, EIF2B1, TWF2, ZNHIT2, POLE3, TRAP1, UBA1, CCT7, OR2AJ1, MIF4GD, VCAM1, FARSB, CCT5, YRDC, ABHD17C, ZHX3, DISP2, MEP1B, MARCHF1, LPAR4, ADRM1, NIPSNAP1, ADAM10, TTF2, RFTN1, SPATA12, TIGD6, RNF17, RPS3A, KRTAP9-8, YWHAQ, TRAFD1, CD200, IMPDH2, POLA1, MEX3B, C9orf78, EZR, SEC16A, PSME1, MUC6, HERC1, LY6H, FNBP1, PAPSS1, NFKB1, PCK2, ALDOA, IPO7, DNAJC10, UCHL1, TYMS, SMARCB1, TLN1, PPIP5K2, PSMD7, SP1, ADGRV1, YWHAG, SKP2, WIF1, MTHFD2, EIF5A, CD33, NYNRIN, DYNLL1, DCAF6, EPHA1, CHEK1, TRAPPC1, PPA1, KCNK18, FGD3, MSH6, KRTAP10-1, TYSND1, PXK, GMPR, MED25, PASK, JAM2, MMAB, DYNC2I2, FRAS1, GSTO1, DUT, GMPPB, MRPL42, EIF4A1, STIP1, GALK1, TMOD3, TBC1D1, PRDX1, WDHD1, BIN3, PARK7, GUCY1A1, ZNF544, COL5A3, TBL1Y, AMMECR1, CD2BP2, GMPPA, KRT37, MVD, SPAG6, RPA2, MTAP, OTULIN, BUB3, COG6, GPR15, PCDH1, RPP25L, HNRNPU, METTL5, WAC, DAPK1, GGNBP2, TRNT1, NPEPPS, PPP3CB, MMS19, CAT, PGLYRP2, TFPI2, WDR77, LRCH1, TSEN15, HERC3, COPS2, SMG9, TLR3, EYS, HMCN1, THSD7A, SERPINB9, DBNDD1, BAZ2B, NOM1, RPRD1A, LAMB1, CA10, FPGS, ACLY, TSLIG3B, RARS1, G6PD, ASPSCR1, SGTA, ITGB1BP1, NID2, NUDT16L1, PTBP1, PDS5A, LINS1, SEC13, RPL18, TMCO4, CPNE3, OR5T1, ZP4, RTF2, PSMA1, PKHD1L1, KRTAP5-1, ACTN3, TAF12, TXNDC17, PLOD1, KLHL5, HR, ING2, YWHAB, IL37, ITPA, ACTR3B, ARHGAP21, DOCK6, ORC5, OLA1, RPGRIP1L, CAMK1D, PSMC2, OR2T6, DENND5A, TAF13, CCL4, NONO, PLXNA4, CFL1, KRTAP10-8, DDX39A, LAMB3, C10orf88, INTS13, CSE1L, DLD, SLC2A13, AMN, EML5, PPP5C, GTF2I, KRTAP10-4, SPPL2B, CDK5RAP2, ATG3, TRIM45, METAP1, AP5M1, MRPS18B, EIF3B, MON1B, ABRACL, TM2D2, GMDS, INHBB, TCOF1, MOB4, CCAR2, TK1, NPM3, FADD, MID1, SGPP1, AKAP1, FMR1NB, SLC35G6, CAPN12, DAZAP1, USP53, HSPBP1, UBA7, ACADS, TUBA4A, ADK, MTRF1, TUBB, PLCG1, HSP90AA1, TAF6, GATD1, ECHS1, NOP56, FBXO40, HSP90AB1, IGF2R, CORO1C, PLXNB2, SNX19, AMER2, PDSS1, TAAR6, CD248, FHL5, ZMYM1, RTN4, APBB3, SFMBT2, TET1, CASP6, THUMPD1, NTMT1, DNAH1, ABCF3, CHMP5, STAT3, C3orf38, PTPN7, FLYWCH2, NELL2, ZDBF2, TP63, PPP2R1A, PAIP2, GCNT2, NCKAP1, KPNA2, SEMA4A, F8A1, MAST2, MEPCE, POLR1G, KPNB1, DENND2C, CDCA4, IKZF3, PTCH1, PCLAF, PMPCB, PRDX6, ACE, RIMBP2, DNAH12, PEX7, CCDC27, ERH, ADCY6, LYPD4, ATIC, FKBP15, GPR179, BNIP2, KLK14, BOD1L1, COMMD5, MDN1, SLC75A1, SNRPF, NCKAP1L, CSK, ALDH18A1, STAB2, SPPL2C, LAMA5, MAP2K2, GLTP, SUCLG1, PLK1, CAD, KRT79, CYFIP1, MCOLN3, PIKFYVE, ETFB, H3C14, SEPTIN7, UBE2M, RRM1, ZWINT, SMNDC1, USP15, ACAA2, TPI1, TUBB3, TRIM10, JADE3, ERO1A, GCDH, HCN4, FBXW11, PRKRA, DDAH2, POLR1B, JCHAIN, ALDH5A1, TBCD, SKP1, RPLP0, PDIA6, TXLNA, SLC39A1, FBLN1, PRSS2, CCNB1, NUTF2, RASSF2, AKR1B1, FBN2, NOSIP, SQSTM1, RRM2B, NCK1, ARPC1B, DOCK9, POP1, CNBP, HADHA, PDCD6IP, ACBD6, ABCC9, ARF4, PALB2, RPL37, MED16, PRKDC, NMUR2, MTMR12, TENM4, RNF7, TMEM144, NOD1, FBXL20, GTF2A2, KLHL14, ANKRD13A, EEF1A1, OGT, ADPRM, TM4SF5, SDHAF3, RPL24, SAMD9L, TTLL12, UBE2S, KRTAP9-4, TUBB6, CA1, PSME3, RPL23, ADAMTSL3, HNRNPH2, CRLF3, CD79A, TSHZ2, ADGRE2, TUBG1, IPO4, CNTNAP3B, CRELD2, RCSD1, LANCL1, PITPNM2, DNMT3B, TKT, GTF3C1, KNTC1, AGAP1, ACO2, UNC45A, SRP9, RPS16, EIF3H, DBNL, STXBP6, RPS3, CARS1, ETS1, PHF7, P2RX3, MAD2L1, OR5A1, TIPRL, GET4, EIF5B, SART3, RPS21, SRI, CCT2, DCTN4, AHSA1, ATP5PO, MAPK1, FAM217A, LRP6, GART, CSF2RB, UCHL3, MTMR4, ABCB1, SAFB2, CLNS1A, RTCA, RPL30, UBR4, SEPTIN11, TJP3, CIAO2B, MSH2, RPL27A, PRR14, ATP7A, GRAP, MICALL1, EXOSC1, MXRA7, LCP1, PAICS, SANBR, TTC1, ACTR1A, ABCG1, HDAC7, RAPH1, MEGF8, UBR7, CCDC25, RBM12, PHGDH, SIN3B, ARF1, POLR2I, PITPNB, MIF, REN, DCT, REDIC1, DARS1, EFCAB13, NIT1, ADAMTS18, SLC45A3, BTK, PSMA4, RNASEH2B, AGRN, CRKL, TUBAL3, DOCK11, ARL3, PSAT1, BBS10, P4HB, CYRIB, PFAS, DARS2, BBS4, CBX3, AIP, HSPG2, DDX19B, SNRNP70, TLE6, FOXC1, COG4, EEF1G, TSR2, GSDMD, PSMD2, HNRNPF, PALM2AKAP2, TIMP1, MTHFD1, IRAK1, SLC17A4, LGTN, THAP11, ARHGAP9, NUP155, MSTO1, PLIN3, MALT1, TRMT11, DYM, IFNK, POLD2, AARSD1, PGK1, FLNA, NT5DC1, MRPS11, ARCN1, RPL4, GRIP1, RTL5, KLHL9, IGFBP2, OXCT1, INSL5, ADAM9, APEX2, UBE2Q1, TICAM1, TLR2, NFKBIE, CKMT2, ZFYVE26, NRDC, RRAGC, VSIG8, CORO7, PPP4R1, CHAC2, PPM1G, NUP88, KCNAB2, POLE4, GSDMA, RPUSD2, ZEB1, TUBB2B, GAPDH, UBE4A, SPC25, RNPEP, OR5B2, CASD1, EIF4ENIF1, CPSF3, RNF4, NUBP2, FLAD1, MID1IP1, STAT1, RXFP1, SVEP1, PCBP1, N4BP2, SLC16A9, KRT31, RELN, EEF1A2, RPL3L, RFC3, TRAPPC2L, SYT4, SASH3, SNRPA1, ATP5F1A, RGCC, OSMR, DLGAP5, ARHGAP45, FTMT, WDR82, MAP2K7, TRIM67, BPIFA2, DDO, DMBT1, MAP2K3, FASN, PROM2, GSPT1, LPP, FANCB, HMBS, PDIA4, UQCRC1, FCRL5, TMEM52, LRRC42, COMP, ASAP1, HSPA4, TXNDC5, PFKL, BIRC6, TCP1, OBSCN, SLC17A1, ADSL, DNAH14, LPXN, ZNRD2, GNAS, PCIF1, SORL1, EEA1, RPS6, HAVCR1, ARF5, ZNF248, E2F2, VDAC2, LPA, PEF1, CPSF6, TIGAR, LANCL3, PIGQ, ZNF470, APC, TMEM64, FCSK, MCM3, DCTD, TNPO3, BAG5, FBN1, SQLE, CHKA, CCDC32, GCAT, MYRF, PRAMEF8, CASP8AP2, BCAT1, CXCL12, SAAL1, COIL, UBA3, OR10G7, DCLK1, CLCNKA, STAP1, MCAT, PSMC6, MC3R, DNAJA1, SETMAR, AP1S1, KDM3B, SNU13, PRDX5, NOTCH2, CAMTA2, NT5C3A, CNTNAP2, H3-3B, TOR1B, ZNF177, RPS11, APRT, EVC2, CEP126, KLK11, SMG1, PITHD1, TBC1D23, CD163L1, TBCE, SEZ6L2, APC2, KBTBD4, GOT1L1, RPS4X, ADAMTS14, CERS4, YJU2, GGA2, BRAT1, PABPC1, MUC5B, USP3, NAA10, PLEKHF2, PAFAH2, CTSZ, TBC1D5, NCAPD2, DFFA, EPRS1, LAP3, DEPTOR, LYRM7, IGFBPL1, MPHOSPH10, BMI1, AIMP2, DNASE2, WNT9B, POLR3E, DCTPP1, EEF1B2, MYO1B, CCNJL, CHRNA9, LANCL2, TBC1D4, EREG, PLXND1, LRRC58, TAF4, PADI4, ZSWIM4, ACTB, CCN2, HDHD5, CHPT1, HNRNPM, CACNG3, MUC2, GCN1, OSBPL10, IL16, MTUS2, CAMKK2, PSMC4, MUC4, PDIA3, SPAG7, ELOC, MCM6, SCUBE1, GALK2, PLEKHA2, FBLN2, MRM2, CD276, RAC2, METTL2B, TECTA, DDA1, HNRNPK, ANAPC16, RAB14, DCK, PIAS3, SNAI2, KRTAP5-5, HSPD1, RPAIN, LMCD1, CELSR1, GRM5, PHF5A, RAN, CLTC, PHIP, AJUBA, OR9G4, PKM, FBN3, PEG10, PGLS, ZNFX1, NCAPG, LRP1, NSD1, THOC6, RMI2, ATP8B1, RB1, NUP50, NHLRC2, LAMC3, MAN2A1, CAND1, PPM1B, LHX6, DLL4, BCL10, LDHA, IDH1, PLAU, LTBP1, KCNK15, FRMD6, OR14I1, SETX, CHD1L, SELP, UBE2L6, ILKAP, UBE2R2, NBEAL2, CFAP70, DUSP12, EIF3G, TUBA1C, NUP133, CD163, MKNK2, PQBP1, TUFM, RAB3GAP1, MIB1, CCT8, ARID2, DMXL1, KIF6, VPS13C, TUBA8, FSHB, NUDCD2, KRTAP4-3, CTPS1, OR4F17, OIT3, DEPDC5, ADO, WT1, BZW1, RNF14, MAT2B, UNC79, PLG, APIP, ADAMTS20, TARBP1, SIRT2, LARS1, CFAP36, FAM53B, NUDT8, NIN, PSMB5, PFKP, GLRX, MAT2A, DCP1A, PPP6C, RNF26, GYS1, RPS15A, ANP32B, CARD11, TSLIG3A, EIF3D, ACAT1, PPP1CA, GNAI2, ISOC2, HPRT1, MBNL1, SDF2L1, ADGRA2, PSMG1, DNER, MTM1, PLAA, LRRC8E, CIZ1, ALAD, PPFIA2, SLC16A1, TLR7, DPEP2, TENM2, INF2, PSMB8, PIEZO1, RTTN, PSMB2, TRIP6, SYNCRIP, PGAM1, ZNF268, DAPP1, ETS2, GMFG, CSTF2, CENPM, ATRIP, SAGE1, CASR, RPS5, EIF3E, ARFGEF2, TXN, USP43, NEDD4, UBE2G2, KPNA3, SRSF3, TRMT61A, OSGEP, PSME4, PDCD2L, STRAP, TMEM135, SSB, PPWD1, PCBP2, ASXL1, CNN2, CAPZB, ISCA2, ADA, IPO5, ITGA4, NUDC, DCTN2, TMPRSS11E, RAD1, HDAC6, DNM1L, DSTN, WRNIP1, ASF1B, NCAPH, LRP2, PCMT1, UGP2, MTF2, HTT, SPIDR, PLP1, GPR174, RICTOR, TM4SF20, MGAT2, ADAMTSL1, KLHDC1, ALG13, TRAPPC12, CASP3, ST3GAL5, SMARCC2, CCDC178, IARS1, PTGFR, NLRP10, H3-4, FNDC7, OR7C1, STAT2, SNRPE, ERP44, CTBP1, RCC2, UBAP2, NLRP2, GTSF1, CLIC4, LSM6, MACROD1, CTDP1, ACP6, PRMT1, GMPS, VPS13B, DYNC1LI1, GPR39, GAMT, RPS12, CORO1A, HSPA9, RANBP1, ACAA1, OTOGL, MCMBP, HK2, MLH1, PBK, OR4Q3, HSPBAP1, RACK1, IRF4, PTGES3, THADA, SMC2, EEFSEC, SLC35G1, PYGO1, ARHGAP4, CSMD2, MAP2K1, ERVW-1, DNAJC2, ID1, FBXO30, ITGB6, RNH1, LRRC57, VWF, HOXD10, LACC1, PFKFB2, ACTR3, SCARF2, SLC38A12, RPL34, HARS2, DNM2, MGMT, TTN, BCAS2, SEZ6L, FAM111B, NARF, TARDBP, NFATC2IP, UBA6, DIS3L, LAMA2, CACNA2D3, FHIP2B, DRP2, FN3KRP, RPS2, ACAT2, EIF6, RGL1, ZNF267, VCP, SFRP2, GRID1, MTHFD1L, DLL3, BLMH, RTRAF, SPNS3, TAS1R1, BUB1B, TBXT, ZMYND8, GLIPR1L1, ADAM23, LYPLA2, PAFAH1B2, ARL4A, HCFC1, SYNE2, HAT1, KSR2, RNASE3, UBE2B, EIF4G1, PAQR7, ALDH2, ZBTB40, KCNC1, DAXX, NR3C2, SLC18B1, GFOD2, PSMF1, TSN, PCNA, DNAH9, ADGRF4, PSMD9, GLG1, GCLC, SEPTIN9, ITSN2, CS, AK2, NHP2, RASAL1, LDHB, LAMB4, MTSS2, RPS8, NASP, XPOT, IDE, PSMA6, ESD, HSPA8, ADRA1B, MCTS1, VBP1, RANGAP1, STAB1, ABHD12B, RPL18A, MYL5, ALDH3B2, SDHD, IMPG2, SCUBE2, TRIM8, TXNDC11, NUMA1, UBA5, GPR155, ADD1, EEF2, COG3, LAGE3, ZFPM2, WDR7, THBD, IL11RA, IL2RG, USP33, TSR1, RECQL, OR6K2, ENO2, ARF6, ACBD3, PELI1, RGP1, MAP1B, PIK3AP1, XPO1, FCGBP, SLITRK2, HGH1, PLEK, RAC1, STK24, VIPR1, SF3A3, DNMT1, STAT4, PTPN11, JARID2, DGLUCY, LAMTOR5, ZNF236, PI4KA, CYTIP, DESI1, CCT4, TMPRSS6, PTK2B, SPTBN4, EIF2B3, UNC5C, C2, GSTP1, EIF2AK4, SLC35D3, PPA2, MAPKBP1, TRMT112, GRHPR, PIN1, CD6, PSMD1, RPL22, TUBA1A, BTF3, HMGCS1, ELP2, APEH, ADAM18, ZAN, RRM2, SCLY, UBE2K, SCPEP1, KRT81, NXF1, RS1, CDK6, DIS3, PRPS2, MYD88, BRF1, PRMT5, SLIT1, C6orf52, SRM, SAMHD1, STIM2, FZD6, SACS, NAA15, DRG2, TIFA, SFPQ, SLC26A9, CAPNS1, OR13C5, AVPR1A, GRB2, QKI
